Paper: PMC10926211
Source: Rummagene, which extracts columns of genes from supplementary tables. Genes are given as human symbols even where the study used another organism, and not in the table's order.

Column: mmc1.pdf-0-Unnamed_0; mmc2.pdf-10-Unnamed_0
Genes (7): CXCL5, CXCL3, PPBP, CXCL1, CXCL8, GAPDH, CXCL2
